Source: Rummagene, which extracts columns of genes from supplementary tables. Genes are given as human symbols even where the study used another organism, and not in the table's order.

Genes (19): BCS1L, COQ2, COQ6, COQ9, COX10, DGUOK, ETHE1, MRPS22, NDUFAF2, PDSS1, PDSS2, SUCLA2, SURF1, TK2, TMEM70, TSFM, UQCC2, XPNPEP3, YARS2
Column: 12882_2026_5238_MOESM1_ESM.docx-2-Gene

Paper: PMC13520176
